Gene lists read by software from the paper's tables and supplementary files (Rummagene). Names were converted to human gene symbols, whatever the organism studied; row order is not kept.

Genes (118): ST3GAL4, CHPF, KIF21B, DIPK2A, MFN1, GOPC, PRDM15, GLT8D1, NDUFC1, RIC1, ST3GAL1, GOLIM4, LGALS8, TM9SF1, ASTE1, H1-2, SDF4, TNC, COG8, NMB, SLC39A9, KAZN, CPD, FAM3C, P2RX6, C1GALT1C1, SNX4, HBA2, RGS14, S100A12, GOLGA1, CSF1, HMGCR, DNAJB9, HSPA12B, JAKMIP3, SLC38A10, OVOL1, LRP11, A2M, TAFAZZIN, ALAS1, GCC1, C2orf68, TMEM65, COG1, KIAA2013, TGOLN2, SDR39U1, PZP, MRPS16, GDAP2, C17orf78, SGCB, ARMH3, SLC22A5, GOLM2, ORAI1, B4GALT5, SLFN12L, APOE, ERBB3, CHST7, GOLGA4, ACBD3, SNX7, ITIH3, TUBB1, PDXDC1, PTPRS, MCL1, KATNBL1, TMEM87A, SNX30, ARL5B, SCYL3, MFN2, COG3, IL4R, B3GNT2, NICOL1, CCDC40, TMF1, ENTPD6, FGG, SLC35B2, PRTN3, GOLM1, SLIT1, UBIAD1, B4GALT4, IFFO2, BPNT2, AMOTL2, SERPINC1, HYAL2, FGB, GCC2, ABHD2, ARL1, GLCE, CPNE2, IER3, SEMA7A, CHST11, DEPDC5, HCLS1, ST6GALNAC4, SOX7, GBF1, FAR1, GCAT, B4GALT1, C1GALT1, RND3, REXO1, FN1, ATP2C1
Column: 41467_2025_63125_MOESM4_ESM.xlsx-DownRegList-Genes

Genes (380): TMEM263, TGIF1, NAPEPLD, SSH3, ATP6V1B2, MBOAT1, SH3BP5, ZFYVE1, DDHD2, RNASEH2C, CNOT8, SALL2, GINS2, RUNX2, INPP4B, SERPINB2, NUDT15, NFKBIA, DNHD1, APRT, FNBP1L, PDRG1, E2F3, PDXK, FAM241A, CHAC2, ARPIN, SEPTIN12, CSTA, MITF, BCL10, RPLP1, NLRP5, ITPK1, BLOC1S5, ANXA8, UBE2E1, RPS15, STAM2, VPS11, GALNT12, GPRC5A, TBCK, USP32, NUCKS1, MBNL2, ACTR3, HYDIN, IRAK3, CCDC50, KIFAP3, TSC1, MVD, VPS13D, BICD1, KLF5, RALGAPA1, TMPRSS13, KIAA1143, GSTP1, TRIM3, WDR81, PPP2R5A, PROX1, CBR3, ARHGAP8, EEF2K, FAM114A1, MT1E, MT1X, ARPC1A, ATP6V1D, PPP1R37, C15orf40, SEC23IP, UCKL1, IST1, DAP, RAB3IP, DYNLT1, FTO, PHPT1, VPS26C, COMMD2, MLLT11, USP40, HS3ST1, NBDY, CDC42EP3, PHLDB1, FAM107B, MT2A, SPNS1, AAMDC, YJU2B, TRAPPC8, CHMP7, SMCR8, SNX15, SLPI, PTMS, PLEKHM1, OSBPL10, APBA2, UQCC4, KLHL26, RMC1, ATG2B, NAA38, DUSP3, RLIG1, APOBEC3C, DYNC2I2, CLK1, GOLPH3, ATP6V1E1, BLOC1S4, PCGF5, NDOR1, MMP7, UVRAG, WDSUB1, PMVK, CIAO1, TFEB, SLFN13, PIK3C3, PLEKHA8, ELP4, FGGY, LIPE, FLNC, STOM, WIPI2, FBXO2, ATP6V1G1, MPI, KPTN, OSBPL9, TRAPPC11, DMXL2, CRADD, CDA, DNAJB2, NUDT3, OSBP, PLEK2, ARPC5, PPDPF, EIF1B, NUBP2, FERRY3, EIF2AK1, MZT1, DEF8, IL11, MAF1, PACSIN2, TRAPPC6B, PGBD5, SLC35A3, GSKIP, FEZ2, PCBD1, RABEPK, SMAP2, SLFN5, GLUD2, TRAPPC4, IFT25, LOXHD1, TFE3, RIN2, ARPC2, VPS13C, ARFGEF3, ALKBH4, VPS37B, CYCS, BECN1, SMG7, TRAPPC12, ATG2A, PBLD, LZTS1, ZER1, PPP1R2, PRXL2B, SIRT7, WDR7, CASKIN2, RILP, CERT1, DRAP1, ATP6V1H, ARPC4, RIT1, SH3BP1, CCDC166, ROGDI, COX11, PHACTR4, PPP1R11, DDX19A, SAMD12, MFGE8, PCNP, CMTR2, SNAP47, TRIP10, MICALL1, MVK, ARFGAP1, DERA, NUDT1, UBE2F, NAA60, DCPH1, NUDCD2, GPATCH2L, RPP25L, DCTD, DPH3, HPS5, C1orf50, ADA, CDR2, ING2, LTF, RIN1, PPP1R21, UBE2I, COMMD6, PRDX6, CDC42EP4, MTCL2, ARPC5L, BORCS8, ELP6, ARHGDIB, USP4, GYG1, WFDC2, ACTR2, GMFB, SDCBP, CEBPB, PRKCH, PITHD1, TDP1, GLMN, DSCAML1, C19orf33, DMXL1, OSBPL11, EEF1AKMT4, APOBEC3G, GBA3, APIP, VPS35L, TGFBRAP1, PPCS, VPS8, ARPC1B, TSC22D1, MAP3K11, PMM2, ADAMTS2, ATP6V1A, SIVA1, RNF121, WDR91, INPP5B, FBRS, PRKCD, C5orf22, PHACTR2, ENO2, ACAP2, HRNR, SLC35F6, CEP63, PHTF2, UBA5, NFYA, FAM114A2, NR1I3, MMACHC, COMMD8, RNF123, KALRN, CNKSR1, AAGAB, BDP1, ARPC3, BLOC1S2, PHKB, ATP6V1C1, ARHGEF10, YAE1, FYCO1, ATXN3, IFT57, UBA3, PRKAG2, USP38, MIEN1, KRT24, FOXJ2, TMEM200B, NHEJ1, CKS1B, JUND, PIERCE1, SRA1, SPMIP4, PROSER3, PPP1R14B, PHETA1, VPS39, ANKRD40, DDAH2, CAMKMT, WDR87, CDAN1, FNIP1, GAK, BIRC2, LAMTOR5, CYB5R4, CRYZL1, CEBPD, ARHGEF40, S100A9, GTF2A1, LIPT1, SBNO2, CFAP210, TRAPPC13, RALGAPA2, COMMD3, UBE2M, DDHD1, LRRN1, IAH1, SCOC, CDK18, NECAP1, KLHL8, KIAA0930, GALT, GATD1, GABPA, AGGF1, ISYNA1, OSBP2, RUBCN, ATE1, DGKH, TSR2, ZFAND5, MTPN, GSPT2, PLEKHA3, AP5S1, FBXL3, PPM1B, MEA1, PFDN2, LSM5, CENATAC, FOXO3, SNUPN, CUTC, MAN2C1, NAGK, ZSCAN10, VPS37A, IVNS1ABP, C14orf119
Column: 41467_2025_63125_MOESM4_ESM.xlsx-UpRegList-Genes

Paper: PMC12371084
